Gene lists read by software from the paper's tables and supplementary files (Rummagene). Names were converted to human gene symbols, whatever the organism studied; row order is not kept.

Genes (1430): AARS1 ABCB9 ABCD3 ABHD12 ABTB2 ACADM ACAT1 ACAT2 ACBD3 ACO2 ACOT7 ACOXL ACP2 ACSL5 ACTMAP ACTR8 ADA ADAM19 ADCY3 AFMID AGA AGK AGPS AHCY AIFM1 AIFM2 AIM2 AK2 AKR1A1 ALDH18A1 ALDH1L2 ALDH7A1 ALG1 ALG10 ALG10B ALG13 ALG14 ALG5 ALG8 ALG9 ALYREF AMPD1 ANAPC5 ANG ANKHD1 ANKRD13C ANKRD16 ANKRD28 ANKRD39 ANKRD44 ANLN ANP32E API5 APOL3 APOL6 APOM APOO APOOL AQP3 ARF4 ARFGEF2 ARHGAP11A ARHGAP23 ARHGAP42 ARHGAP44 ARL1 ARL17A ARL5A ARL5B ARMCX3 ARPC5L ARSB ASCC3 ASPHD2 ASPM ASXL1 ATAD2 ATF5 ATF7 ATL3 ATOX1 ATP11B ATP13A1 ATP1B3 ATP2A2 ATP5MC1 ATP5MC3 ATP8B2 ATXN1 AUNIP AURKA AURKB AVEN AXL B4GALT1 B4GALT7 B9D1 BAG2 BAK1 BAMBI BARD1 BAX BBS7 BCCIP BCL2L11 BCL2L12 BET1L BFSP2 BHLHA15 BHLHE41 BICD1 BIK BIRC5 BLM BLNK BLTP3A BMAL2 BMP6 BMP8B BOLA3 BORA BPNT2 BRCA1 BRCA2 BRIP1 BRMS1L BSCL2 BTG3 BUB1 BUB1B BUB3 BUD23 BYSL C11orf24 C1GALT1 C1GALT1C1 C1QA C1QB C1QBP C1QC C1orf174 C2 C4orf46 CADM1 CALR CALU CANX CAPRIN1 CASP10 CASP3 CASP7 CAV1 CAV2 CBFB CBR1 CBX5 CCDC150 CCDC163 CCDC167 CCDC25 CCDC32 CCDC34 CCDC47 CCDC50 CCDC51 CCDC88A CCHCR1 CCNA2 CCNB1 CCNB2 CCNC CCND2 CCNE1 CCNE2 CCNF CCNYL1 CCR10 CCR2 CCRL2 CD164 CD27 CD2AP CD320 CD38 CD59 CD70 CDC20 CDC23 CDC25A CDC25C CDC45 CDC50A CDC6 CDC7 CDCA2 CDCA3 CDCA4 CDCA5 CDCA7 CDCA8 CDK1 CDK2 CDK5 CDK6 CDKN2A CDKN2C CDKN3 CDRT4 CDT1 CDV3 CENPA CENPE CENPF CENPH CENPI CENPL CENPM CENPN CENPO CENPU CENPW CEP128 CEP15 CEP20 CEP55 CEP57L1 CEP76 CEP97 CERS6 CGAS CGN CHAC2 CHAF1A CHAF1B CHCHD7 CHD9 CHEK1 CHEK2 CHID1 CHPF CHST12 CIP2A CISD1 CISD2 CIT CKAP2 CKAP2L CKAP4 CKS1B CKS2 CLCC1 CLEC2D CLIC4 CLINT1 CLIP4 CLMN CLN6 CLPB CLPTM1L CMC2 CMSS1 CNKSR1 CNOT1 CNOT9 CNP CNPY2 COBLL1 COL4A4 COMMD1 COMMD4 COPA COPB2 COPG1 COPZ1 COQ3 COQ4 COQ5 COQ7 COX15 COX17 COX5A CPAP CPNE5 CPSF2 CPT1A CREB3 CREB3L2 CRELD2 CREM CSE1L CSNK1E CSTF2 CSTF3 CTLA4 CTPS1 CTPS2 CTSL CTU2 CXCR3 CYB5R2 CYC1 CYCS CYP51A1 DARS2 DBF4 DBF4B DCPS DCTD DCTN5 DCUN1D5 DDB2 DDIAS DDOST DDR2 DDRGK1 DDX19A DDX39A DDX52 DENND1B DENND2C DENND5B DEPDC1 DEPDC1B DEPP1 DERL1 DERL2 DERL3 DESI1 DFFA DHCR24 DHCR7 DHDDS DHFR DIAPH3 DIPK1A DLAT DLG3 DLGAP5 DNA2 DNAJB11 DNAJB9 DNAJC1 DNAJC10 DNAJC15 DNAJC18 DNAJC3 DNAJC30 DNAJC7 DNAJC9 DNASE2 DNM1L DNM2 DNMT3B DNPH1 DONSON DOT1L DPAGT1 DPP3 DPY19L1 DRC9 DSCC1 DTL DTYMK DUSP5 DUT DYNC2I2 DYNLT2B E2F5 E2F7 E2F8 EAF2 EARS2 EBNA1BP2 EBP ECE2 ECT2 EDC3 EDEM1 EDEM2 EDRF1 EEF1E1 EFCAB11 EHD4 EIF1AY EIF2AK3 EIF2B3 EIF2S1 EIF4A1 EIF4G1 EIF5B EIPR1 ELAVL1 ELK4 ELL2 ELOA ELP3 ELP6 EMC1 EMC4 EMC7 EMC9 EME1 EML2 EMP1 ENTPD1 ENTPD4 ENTPD7 EPB41L2 EPHB2 EPRS1 EPSTI1 ERAP1 ERAP2 ERC1 ERCC6L ERI1 ERLEC1 ERN1 ERO1A ERP29 ERP44 ESCO2 ESPL1 ESR1 ETFB ETNK1 EWSR1 EXO1 EXOSC2 EXOSC4 EYA2 EYA3 EZH2 EZR F2R FAABTP FABP5 FAHD2A FAM111B FAM120A FAM149A FAM171A1 FAM20A FAM3C FANCG FANCI FANCL FARSB FBH1 FBXO16 FBXO22 FBXO31 FBXO43 FBXO5 FBXO6 FCRL5 FDX1 FEN1 FERRY3 FH FICD FIRRM FKBP11 FKBP14 FKBP2 FKBP3 FKBP7 FLNB FN1 FN3KRP FNDC3A FNDC3B FOXM1 FOXRED1 FTSJ1 FUCA2 FUS FZD3 G3BP1 G6PC3 GABPA GABPB1 GADD45GIP1 GALE GALK2 GALM GALNT2 GANAB GAR1 GART GAS6 GATB GCFC2 GDAP1 GEN1 GFER GFPT1 GGCX GGH GINS1 GINS2 GINS3 GINS4 GLCCI1 GLDC GLMP GLRX2 GLRX3 GLS GM2A GMDS GMNN GMPPA GMPPB GNG7 GNL3 GNPNAT1 GOLGA3 GOLIM4 GOLT1B GOPC GORASP2 GOSR2 GOT1 GPAA1 GPAT2 GPATCH4 GPHN GPR107 GPR180 GPRC5D GPRIN3 GPT2 GPX7 GSTCD GSTZ1 GTF3C6 GTPBP8 GTSE1 GTSF1 GUF1 GYG1 GZMB H2AX H2AZ2 H2BC17 H4C11 H4C3 HACD2 HACD3 HADH HASPIN HAUS1 HAUS2 HAVCR2 HBE1 HBS1L HDAC8 HDIP1 HDLBP HELB HELLS HESX1 HIBCH HINT2 HINT3 HIPK2 HIRIP3 HJURP HM13 HMCES HMGA1 HMGB1 HMGB3 HMGN5 HMMR HNRNPA3 HNRNPAB HNRNPD HNRNPH1 HNRNPLL HNRNPM HNRNPR HPDL HRAS HS2ST1 HSD17B10 HSP90B1 HSPA13 HSPA5 HSPBP1 HSPD1 HSPE1 HYCC1 HYI HYOU1 IARS1 IBTK ICMT ID1 IDE IDH2 IDH3A IER3IP1 IFI27 IFI27L1 IFI27L2 IFI35 IFI44 IFI44L IFI6 IFIH1 IFNLR1 IFT25 IGF1 IGH IGL IKZF1 IL12A IL15RA IL6 ILF2 ILRUN IMMP1L IMP4 IMPACT INAVA INHBC INPP4A INTS13 INTS7 IQCB1 IREB2 IRF4 IRF7 ISG15 ISG20 ISOC2 ITCH ITFG1 ITGA4 ITGA8 ITGB1 ITGB7 ITM2C JCHAIN JMJD4 JUN KCNA2 KCNA3 KCNN3 KCNQ5 KCTD1 KCTD14 KDELR1 KDELR2 KDM5D KIF11 KIF14 KIF15 KIF18A KIF18B KIF20A KIF20B KIF23 KIF2C KIF4A KIFC1 KLC1 KLF10 KLHDC10 KLHL14 KLHL6 KLHL7 KNL1 KNSTRN KNTC1 KPNA2 L1TD1 LAG3 LAMC1 LANCL2 LAP3 LARP1B LARP4 LARS2 LAS1L LAX1 LDAH LDHA LDLR LGALS3BP LGMN LIG1 LILRB4 LIN7C LMAN1 LMAN2 LMBR1 LMBRD2 LMNB2 LNP1 LNPEP LONP2 LRP8 LRR1 LRRC59 LRRCC1 LSM5 LTAP1 LY6E LYZ MACC1 MAD2L1 MAGED1 MAGEH1 MAGOHB MAN1A1 MAN1A2 MAN2A1 MANEA MANF MAP2K6 MAP3K13 MAPK6 MARCO MASTL MAT2A MBTPS2 MCAT MCC MCCC2 MCEE MCFD2 MCM10 MCM2 MCM3 MCM4 MCM5 MCM6 MCM7 MCM8 MCPH1 MCTS1 MDFIC MEI1 MELK MESD MET METAP2 METTL1 MFF MFSD11 MGAT2 MIF MIS18A MIX23 MKI67 MLEC MMACHC MMP8 MND1 MOXD1 MPDU1 MPHOSPH9 MPND MPV17 MR1 MRPL12 MRPL13 MRPL15 MRPL16 MRPL19 MRPL22 MRPL23 MRPL27 MRPL35 MRPL37 MRPL38 MRPL39 MRPL4 MRPL40 MRPL42 MRPL47 MRPL52 MRPL58 MRPS10 MRPS12 MRPS14 MRPS16 MRPS18A MRPS24 MRPS25 MRPS28 MRPS33 MRPS34 MRPS7 MRTO4 MSR1 MT1E MTA3 MTCH2 MTDH MTFP1 MTFR2 MTG2 MTHFD1 MTHFD1L MTHFD2 MTHFD2L MTMR12 MTRR MTX2 MUC1 MX1 MYBL2 MYDGF MYL6B MYO1D MZB1 MZT1 N4BP2 NAA15 NAA35 NABP2 NADK2 NAGLU NANP NANS NAP1L5 NAPG NAPSA NASP NCAPD2 NCAPD3 NCAPG NCAPG2 NCAPH NCBP2 NCOA3 NDC1 NDC80 NDFIP2 NDST1 NDST2 NDUFA7 NDUFA8 NDUFA9 NDUFAF1 NDUFAF5 NDUFB7 NDUFC2 NDUFS1 NDUFS6 NDUFS7 NDUFS8 NDUFV2 NEFH NEIL3 NEK2 NET1 NETO2 NFATC2IP NFU1 NHLRC3 NLN NME1 NOL3 NOLC1 NOM1 NONO NPM1 NQO1 NRAS NSD2 NT5DC2 NTAQ1 NTMT1 NUCKS1 NUCLEOLIN NUDC NUDT1 NUDT15 NUDT21 NUDT6 NUF2 NUP160 NUP37 NUS1 NUSAP1 NXPE3 OAS1 OAS2 OAZ3 OGFOD3 OIP5 ORC1 ORC5 ORC6 OSBPL10 OSTC OTULIN P4HB PAAF1 PACSIN1 PAICS PALD1 PALS1 PAOX PAQR4 PARM1 PARP1 PARP11 PARP2 PARPBP PAWR PBK PCBD2 PCCB PCLAF PCNA PDCD5 PDHX PDIA3 PDIA4 PDIA5 PDIA6 PDK1 PDS5A PDXK PDZD11 PEBP1 PERP PEX3 PFDN6 PFKP PGAP1 PGM3 PGRMC2 PHACTR2 PHB1 PHC3 PHF19 PHGDH PHKA1 PHPT1 PI4K2B PIAS2 PIF1 PIGK PIGT PIGW PIM2 PIMREG PINLYP PIR PKHD1L1 PKMYT1 PLAAT2 PLK1 PLK4 PLPP5 PLS3 PMEPA1 PML PMVK PNO1 PNOC PNPT1 POC1A POGLUT2 POLA1 POLA2 POLD1 POLDIP2 POLE2 POLQ POLR2D POLR3G POLR3H POMP POP5 POU2AF1 PPA1 PPA2 PPAT PPIB PPIL1 PPM1G PPM1K PPOX PPP2R1B PRADC1 PRC1 PRDM1 PRDM15 PRDX1 PRDX4 PREB PRICKLE1 PRIM1 PRIM2 PRKCI PRMT1 PROSER1 PRPS1 PRPS2 PRR11 PRRC1 PSAT1 PSEN2 PSMA2 PSMA3 PSMA4 PSMA5 PSMA8 PSMB2 PSMB5 PSMB6 PSMC2 PSMC3 PSMD11 PSMD12 PSMD14 PSMD3 PSMD8 PSME2 PSME3 PSMG1 PSPC1 PSPH PTBP1 PTCD2 PTTG1 PXMP2 PXMP4 QDPR QPRT RAB30 RABL3 RACGAP1 RAD18 RAD51 RAD51AP1 RAD51C RAD54L RALA RAN RANBP1 RAP1GDS1 RAPGEF5 RASGRP3 RB1 RBBP8 RBKS RBM17 RBM3 RCC1 RCCD1 RECQL4 RFC1 RFC3 RFC4 RFC5 RFT1 RGS1 RGS13 RGS16 RMDN1 RMI2 RNASE1 RNASEH1 RNASEH2A RNASEH2C RNF213 RNFT2 RNGTT ROMO1 RPA3 RPL22L1 RPL26L1 RPL39L RPN2 RPP40 RPS27L RRBP1 RRM1 RRM2 RRP7A RTCA RTCB RTN4IP1 RTP4 RUBCN RUVBL1 RUVBL2 RWDD2A RWDD2B SAAL1 SAC3D1 SACK1D SAE1 SAMM50 SAPCD2 SAR1A SAR1B SARS2 SCARB2 SCD SCG5 SCIN SDC1 SDC3 SDF2L1 SDHA SDHC SEC11C SEC13 SEC22C SEC23B SEC23IP SEC24A SEC24D SEC61A1 SEC61B SEC61G SEC63 SEL1L SEL1L3 SELENOI SELENOS SEPHS1 SEPSECS SEPTIN10 SERP1 SERPINI1 SETBP1 SETDB2 SFXN1 SFXN4 SGCB SGO2 SHC1 SHCBP1 SHMT1 SHMT2 SIGLEC1 SIK1 SIL1 SKA1 SKA2 SKA3 SLAMF7 SLC12A2 SLC16A1 SLC16A14 SLC17A9 SLC1A4 SLC25A23 SLC25A4 SLC25A46 SLC27A2 SLC2A5 SLC30A9 SLC33A1 SLC35A3 SLC35B1 SLC35C1 SLC35F2 SLC38A10 SLC39A14 SLC39A7 SLC39A8 SLC43A3 SLC44A1 SLC4A1AP SLC67A2 SLC7A1 SLC7A11 SLC7A5 SLCO4A1 SLCO5A1 SMARCA4 SMC2 SMC4 SMIM13 SNAPC3 SND1 SNF8 SNRNP25 SNRPA1 SNRPC SNRPD1 SNU13 SNX25 SNX5 SP140 SPACA3 SPAG4 SPAG5 SPATS2 SPATS2L SPC24 SPC25 SPCS3 SPDL1 SPRING1 SPRYD4 SPTSSA SQLE SRM SRP19 SRP54 SRP68 SRP72 SRPRA SRPRB SRR SRSF2 SS18 SSR1 SSR3 SSR4 ST7 ST7L STAP1 STAP2 STARD5 STAT1 STAT2 STEAP1B STIL STIMATE STMN1 STOML2 STRBP STT3A SUB1 SUN1 SURF4 SUV39H2 SYNCRIP SYT1 SYVN1 TACO1 TAF1B TAF4B TAF8 TANC1 TARS1 TBC1D7 TCEAL9 TCF19 TCF3 TCF4 TCN2 TCP11L1 TCTN3 TDP1 TECR TEDC2 TENT5C TEX9 TFDP1 TFRC THOP1 THUMPD3 TICRR TIFA TIMELESS TIMM10 TIMM13 TIMM17A TIMM21 TIMM23 TIMM44 TIMM50 TIPIN TK1 TLR7 TM9SF1 TM9SF4 TMED2 TMED3 TMED4 TMED5 TMED9 TMEM106C TMEM108 TMEM126A TMEM135 TMEM147 TMEM156 TMEM198 TMEM200A TMEM208 TMEM214 TMEM258 TMEM263 TMEM41A TMEM45A TMEM51 TMEM87A TMEM97 TMPO TMPRSS3 TMX1 TNFRSF13B TNFRSF17 TOMM40L TOP2A TOR3A TPD52 TPM3 TPM4 TPP2 TPRG1 TPX2 TRAIP TRAM1 TRAM2 TRAPPC2L TRAPPC3 TRIB1 TRIM69 TRIP13 TROAP TRPM4 TSEN15 TSHR TSLIG3A TSLIG3B TSPAN31 TSR1 TTC7A TTF2 TTK TUBB TUBG1 TUFM TXNDC11 TXNDC15 TYMS TYW3 UAP1 UBA5 UBAP2 UBE2C UBE2G1 UBE2G2 UBE2J1 UBE2K UBE2L3 UBE2S UBE2T UBE3C UBFD1 UBR1 UCHL1 UCHL3 UCHL5 UCK2 UFM1 UGDH UGGT1 UGGT2 UHRF1 UNC13B UPP1 UQCC2 UQCC3 UQCRQ USO1 USP14 USP18 USP48 USP6NL UTP11 UTP3 UTP4 VAMP5 VARS1 VARS2 VCP VDAC1 VOPP1 VRK1 VRK2 VWA8 WARS1 WARS2 WDHD1 WDR12 WDR18 WDR36 WDR4 WDR41 WDR5 WDR76 WEE1 WFS1 WNT5B XBP1 XPO4 XRN1 YARS1 YIF1A YIF1B YKT6 YME1L1 ZBP1 ZBTB24 ZBTB32 ZC2HC1B ZC3HAV1L ZCCHC10 ZDHHC21 ZDHHC24 ZGRF1 ZMYND11 ZNF124 ZNF174 ZNF215 ZNF326 ZNF367 ZNF593 ZNRD2 ZW10 ZWILCH ZWINT
Column: Table_1.xlsx-S3-DEGs-Unnamed_40

Genes (1051): ABAT ABCC5 ABCG1 ABHD2 ABHD5 ABLIM1 ABTB1 ACKR3 ACOX1 ACP3 ACSBG1 ACSL1 ACTN1 ADAM8 ADAMTS5 ADCY9 ADGRD1 ADGRE2 ADGRE3 ADGRE5 ADGRG3 ADIPOR1 ADORA3 ADRB2 AFF3 AGTPBP1 AHSP AIF1 AK1 AK5 AKAP12 ALAS2 ALDH1A1 ALDH5A1 ALOX5 ALPK1 ALPL AMIGO1 AMPD2 AMPD3 ANGPT1 ANK1 ANKH ANKRD13D ANKRD50 ANKRD55 ANPEP ANTXR2 ANXA1 ANXA11 AOAH AOC2 AOC3 AP1S2 APAF1 AQP9 ARAP1 ARAP3 ARHGAP25 ARHGAP26 ARHGAP9 ARHGEF12 ARHGEF40 ARRB1 ARRB2 ARRDC3 ARRDC4 ASAP1 ASCC2 ATG16L2 ATG7 ATOSB ATP2B1 ATP6V0C AVIL B3GALT2 B3GNT5 B3GNT8 BAG1 BANP BAZ2B BBOF1 BBS10 BCL11A BCL2L1 BCL6 BEND2 BEST1 BID BIRC3 BLVRB BMAL1 BMP2K BNIP3L BOD1L1 BRICD5 BTNL8 C19orf33 C2orf68 C3orf62 C5AR1 C5AR2 C9orf78 CA1 CA2 CA4 CABIN1 CABP5 CACHD1 CACNA1E CACNA2D3 CACNB4 CAMK1D CAMK2G CAMK2N1 CARD8 CASP4 CASS4 CAT CAVIN2 CBL CBX7 CCDC191 CCNG2 CCNJL CCNY CCR3 CCR6 CD160 CD1C CD1E CD200 CD244 CD300LF CD302 CD46 CD93 CDA CDC14A CDC34 CDC37L1 CDC42BPA CDC42EP2 CDC42EP3 CDC42SE1 CDK19 CDK5R1 CDKL1 CDKN1C CEACAM3 CEACAM4 CEBPD CELF2 CEP126 CEP19 CFD CHI3L1 CHMP1B CHPT1 CHST11 CHST13 CHST7 CIRBP CLEC4A CLEC4E CLEC7A CLK4 CMBL CMTM2 CNIH4 CNPY3 CNTNAP3 CNTNAP3B COA1 COL18A1 CPA3 CPD CPNE2 CPPED1 CPQ CR1 CR1L CRACDL CREB1 CREB5 CREBBP CREBRF CRIP2 CRISPLD2 CRK CRTAM CSAD CSF2RA CSF2RB CSF3R CTBP2 CTDSPL CTSE CTSS CTTN CUL4A CXCL1 CXCL16 CXCL5 CXCL6 CXCR1 CXCR2 CYBRD1 CYP2U1 CYP4F2 CYRIB CYTH4 DACH1 DAPK2 DCAF12 DCBLD2 DCP2 DCUN1D1 DDR1 DDX5 DEF8 DENND10 DENND3 DENND5A DGAT2 DHRS12 DHRS3 DHX34 DLG5 DMAC1 DMTN DNAAF11 DOCK5 DPEP2 DPEP3 DRC2 DSC2 DTX4 DUSP1 DUSP6 DYRK2 ECRG4 EEPD1 EFHC2 EGLN1 ELAPOR1 EMC3 ENKUR ENPP3 EOMES EPB41 EPB42 EPG5 EPHA4 EPOR EPPK1 ERV3-1 ETS2 EZH1 F11R F13A1 F2RL1 F5 FADS3 FAM117A FAM117B FAM169A FAM43A FAXDC2 FBLN5 FBXL13 FBXL20 FBXO7 FBXO9 FCER1A FCGBP FCGR2A FCGR2C FCGRT FCHO2 FCRL2 FCRL3 FECH FEZ1 FGFR2 FGL2 FHL1 FKBP15 FKBP1B FKBP8 FLACC1 FLVCR1 FNIP1 FOLR3 FOS FOSL2 FOXO3 FOXP1 FPR1 FPR2 FRAT1 FRAT2 FRMD4A FRY FSTL1 FYN GAB3 GABARAPL1 GAPT GARRE1 GAS7 GATA1 GATA2 GATAD2B GBGT1 GCA GCSAM GDPD1 GDPD3 GFOD2 GGTA1 GID4 GK GK3 GLIPR1 GLT1D1 GLUL GMPR GNA12 GNAQ GNAZ GNG10 GNG11 GPAT3 GPR146 GPR155 GPR157 GPR27 GPR34 GRAMD1C GRK3 GSN GSPT1 GUCD1 GUCY1A1 GUK1 GYPA GYPC HAGH HAL HBB HBD HBM HBQ1 HBZ HCAR3 HCK HDC HDGFL3 HECW2 HEMGN HEY1 HGD HGF HGSNAT HHEX HIPK3 HLA-F HLX HRH4 HSD17B11 HSDL2 HSPA1A HSPA6 HSPBAP1 HVCN1 HYCC2 ICAM3 ID3 IDS IER3 IER5L IFNGR1 IFRD1 IGF1R IGF2BP2 IGIP IGSF6 IKBIP IL11RA IL13RA1 IL16 IL1B IL1R1 IL1R2 IL1RAP IL5RA IL7R IMPA2 INKA2 INPP5A IPMK IRAG1 IRAK3 IRF2BP2 IRF2BPL IRS2 ISL2 IST1 ITGA5 ITGAX ITGB8 ITLN1 ITPKB ITPRIP ITSN2 IVNS1ABP JADE1 JAML JAZF1 JMJD1C KATNBL1 KAZN KBTBD11 KBTBD6 KBTBD7 KCNE3 KCNJ15 KCNJ2 KCTD15 KDM4B KDM5C KDM6B KIAA0232 KIF13A KISS1R KIT KLC3 KLF1 KLF2 KLF7 KLHL2 KLHL24 KLHL3 KLHL36 KLRB1 KLRC4 KLRF1 KREMEN1 KRT1 KRT23 KSR1 LAMP2 LFNG LGALS2 LILRA1 LILRA2 LILRB2 LILRB3 LIMK2 LIN7A LMF1 LMTK1 LPAR1 LPAR2 LPCAT2 LPGAT1 LPIN2 LRCH4 LRG1 LRIG2 LRP10 LRRC4 LRRC75A LRRFIP1 LRRK2 LRRN3 LST1 LTB LTBP2 LYL1 LYPLAL1 LYSMD2 LYST MADCAM1 MAK MALSU1 MAML3 MAN1C1 MANSC1 MAP2K3 MAP2K4 MAP3K2 MAP3K3 MAP3K7CL MAP4K4 MAP7 MAPK1 MAPRE2 MARCHF8 MARCKSL1 MARF1 MAST3 MATK MAX MBD6 MBNL1 MBNL3 MBOAT2 MBOAT7 MBP MED25 MED31 MEGF6 MEGF9 METTL9 MFAP3L MFSD8 MGAM MGAT4A MIA2 MICAL2 MICOS10 MID1 MID1IP1 MIMS2 MINDY1 MKRN1 MLH3 MME MMP25 MOSMO MOSPD2 MPL MPP1 MPP7 MPPE1 MPZL1 MPZL2 MPZL3 MRC2 MS4A1 MS4A14 MS4A2 MS4A3 MS4A7 MSL1 MSRB1 MTMR10 MTMR3 MTURN MXD1 MXI1 MXRA7 MYADM MYBL1 MYCL MYH11 MYL4 MYO15B NABP1 NACC2 NAMPT NAP1L2 NAP1L3 NATD1 NBPF1 NCAM1 NCF4 NCLN NCOA1 NCOA4 NDE1 NDEL1 NECAB2 NEDD9 NEK6 NELL2 NFAM1 NFE2 NFIA NFIC NFIX NHS NHSL2 NIBAN1 NIBAN3 NINJ1 NINJ2 NKX3-1 NLRP1 NLRP12 NLRP3 NME4 NMT2 NOD2 NOG NOTCH1 NPL NPRL3 NQO2 NR3C1 NRBF2 NRG1 NSUN7 NT5E NUFIP2 NUMB NUP214 OAZ2 ODAD4 OFD1 OGFRL1 OLFM1 OLIG1 OLIG2 OPTN OR2W3 OSBP2 OSBPL2 OSBPL8 OSGIN2 OTUD1 P2RY13 PACSIN2 PADI2 PAK1 PANX2 PAPSS2 PAQR8 PARP8 PATJ PBX1 PCGF5 PCSK5 PCSK6 PDE3B PDE7A PDGFD PDK3 PDLIM7 PDZK1IP1 PECAM1 PELI2 PF4V1 PFKFB4 PGGHG PHC2 PHLDB2 PHLPP1 PI3 PID1 PIK3CD PILRA PINK1 PIP4K2A PIP4P2 PISD PITHD1 PITPNC1 PKN2 PLA2G12A PLA2G7 PLAAT1 PLAGL1 PLAUR PLCB1 PLCL1 PLEK2 PLEKHA1 PLEKHG3 PLEKHO2 PLIN5 PLPPR2 PLXDC1 PLXDC2 PLXNC1 PMP22 PNISR POU6F1 PPM1A PPM1F PPM1H PPP1R12B PPP1R3B PPP3R1 PPP4R1 PRAG1 PRDM5 PRKAR1A PRMT2 PROK2 PROS1 PRPF18 PRRG4 PRSS23 PRSS33 PSMF1 PTAFR PTCH1 PTEN PTGDR PTGDR2 PTGER4 PTGS2 PTPN12 PTPN4 PTPRC PTPRM PTPRN2 PTPRO PVALB PYGL QKI R3HDM4 RAB11FIP1 RAB31 RAB37 RAB3D RABGAP1L RALBP1 RALGAPA2 RALGPS1 RAPH1 RARA RASSF2 RBM15 RBP7 RBPMS2 RC3H1 RCAN3 RCN3 RELL1 REPS2 RESF1 RFFL RFLNB RFX2 RGL2 RGS14 RGS18 RHOBTB3 RICTOR RILP RILPL1 RIOK3 RIPOR1 RNASEL RNASET2 RNF10 RNF11 RNF130 RNF141 RNF144A RNF144B RNF146 RNF149 RNF175 RNF182 RNF19B RNF217 RNF24 RNF44 ROPN1L RPGR RPGRIP1 RPS23 RPS24 RPS6KA2 RPS6KA5 RRM2B RSRP1 RTN1 RTN3 RUBCNL RUNDC3A RXRA S100P SAP30L SCLT1 SCML4 SDC2 SELENBP1 SEMA3C SEMA4D SENP6 SERPINA1 SERTAD2 SESN1 SESN3 SFRP2 SGK1 SGMS2 SH2D1B SH3BGRL2 SH3KBP1 SHARPIN SIAH1 SIGLEC7 SIGLEC9 SIRPA SIRPB1 SIRPB2 SLC11A1 SLC14A1 SLC15A4 SLC16A5 SLC19A1 SLC22A4 SLC24A3 SLC25A37 SLC25A39 SLC26A11 SLC31A2 SLC40A1 SLC44A2 SLC45A4 SLC46A2 SLC46A3 SLC48A1 SLC49A4 SLC4A1 SLC4A4 SLC6A6 SLC6A8 SLC8A1 SLC9A7 SLCO3A1 SLCO4C1 SLK SLPI SMAP2 SMIM24 SMURF2 SNAP23 SNCA SNN SNX13 SOD2 SORL1 SOX6 SPACA6 SPAG9 SPATA6 SPECC1 SPEF2 SPIB SPNS3 SPP1 SPRED1 SPTB SPX SRPK2 SRRD SRSF8 SSBP2 SSH2 ST3GAL6 ST6GALNAC2 ST8SIA4 STARD10 STAT5B STAT6 STEAP4 STK38L STMN3 STRADB STX3 STXBP5 SULF2 SUPT20H SVIL TAFA1 TAGAP TAL1 TANC2 TANGO2 TAOK1 TBC1D22B TBC1D30 TBC1D4 TBL1X TCFL5 TCP11L2 TCTN1 TECPR2 TESC TET2 TGFA TGFBR1 TGFBR2 TGIF1 TGM2 THBD TIAM2 TIGD3 TIPE2 TLE3 TLR1 TLR10 TLR2 TLR4 TLR5 TLR6 TLR8 TM6SF1 TMCC1 TMCC3 TMEM121B TMEM154 TMEM164 TMEM204 TMEM216 TMEM272 TMEM273 TMEM43 TMEM45B TMEM71 TMEM86B TMEM91 TMOD1 TMOD2 TMX4 TNFAIP2 TNFRSF10B TNFRSF10C TNFRSF1A TNFRSF25 TNFRSF9 TNFSF14 TNFSF4 TNRC6C TNS1 TOPORS TPGS2 TPPP3 TPST1 TRABD2A TRAF3IP3 TRAK2 TRAPPC3L TREM1 TREML2 TREML4 TRERF1 TRIM10 TRIM13 TRIM23 TRIM58 TRIQK TRMT13 TRPM6 TSC22D3 TSEN34 TSHZ3 TSPAN2 TSPAN5 TTC9 TTN TUBA1A TUBB2A TXNIP TYROBP UBB UBE2D1 UBE2I UBE2R2 UBE2W UBR2 UBR5 UBXN2B UBXN6 UNC119 UNKL USP15 USP32 UST UTS2 VIM VIPR1 VNN2 VPS35 VPS37C VSIG1 VWCE VWF WASF3 WBP2 WDFY2 WDFY3 WDFY4 WDR26 WLS WNK1 WWC3 XCL1 XKR8 XPO6 YBX3 YIPF6 YOD1 YPEL3 ZBED11 ZBTB18 ZBTB34 ZBTB44 ZCCHC14 ZCCHC18 ZDHHC18 ZER1 ZFP3 ZFP36L1 ZFP90 ZMAT1 ZNF117 ZNF12 ZNF148 ZNF217 ZNF285 ZNF333 ZNF33A ZNF382 ZNF396 ZNF397 ZNF439 ZNF44 ZNF443 ZNF467 ZNF516 ZNF518B ZNF529 ZNF540 ZNF571 ZNF573 ZNF585A ZNF623 ZNF641 ZNF703 ZNF746 ZNF763 ZNF780A ZNF83 ZNF831 ZNF836 ZNF84 ZNF862 ZNRF1 ZRANB1 ZSCAN18 ZSCAN26 ZYX
Column: Table_1.xlsx-S3-DEGs-Unnamed_42

Genes (41): ABTB2 ACKR1 AGRN ANKRD30BL C1QTNF4 CDC42EP2 CHAC1 CITED4 CXCR2 DISP3 DLL4 EPHB2 GGN HELZ2 HIPK4 HSH2D IFI27 IFI6 IL4I1 IRF7 IRX4 ISG15 ISG20 JUP LGALS3BP LRRC14B LY6E NES NT5C1A OLIG2 OTOF PLAAT2 PRRT4 RNASE1 SMIM24 TAFA5 TRIP6 UPK3A UPP1 USP18 ZBP1
Column: Table_1.xlsx-S3-DEGs-Unnamed_48

Genes (119): A2M ABI3BP ADAMTS2 ADGRL3 ANGPT1 ANGPTL1 ANKUB1 ARHGEF28 ARMC3 ASB12 ASPN B3GALT2 B4GALT6 BDNF BIRC5 C1QTNF9B C1orf185 CACNA1I CAPN8 CCDC169 CCNB2 CD226 CD24 CDK1 CENPM CFAP65 CLEC6A CMTM8 CNTNAP3B COL6A6 CYP46A1 DOK6 DPEP1 DST DUSP19 DUSP26 DYNC2H1 E2F7 ECM2 EFCAB6 ELANE ETNK1 FAM131B FBXO15 GGH GJC3 GPR19 GPR22 GPR52 GUCY1A1 H2BC13 H3C2 H3C8 H4C2 HGD HHIP IFNG IFNK IL33 IQCF3 KCNJ13 KLHDC1 LCN2 LECT2 LIPF LOX MAP3K7CL MEIOSIN MLH3 MMP8 MOB1B MSANTD3-TMEFF1 MUCL1 MYO6 NEUROD1 NLRP10 NOG NRTN OGN OR1J1 OR2G6 OR2M3 OR6C75 OR8A1 PHACTR3 PLN PLOD2 POU5F2 PPBP PRX PTGS2 PZP RBM44 RGS17 RGS18 RGSL1 SCN2A SERPINA10 SFRP4 SH3BGRL2 SLC10A1 SLC38A4 SLC7A4 SMIM32 SPDYA SYNC TAS2R30 TAS2R43 TBC1D32 TECRL TLK1 TMEM37 TPD52 TRAPPC3L TRPA1 WDR49 ZNF215 ZNF442 ZNF518A
Column: Table_1.xlsx-S3-DEGs-Unnamed_50

Genes (481): A2M ABCB9 ABHD1 ABTB2 ACKR1 ADM2 AEBP1 AGRN ALDH1L2 ALKBH4 AMDHD2 AMIGO1 ANGPT1 ANKRD16 APBA2 APBB1 AQP3 ARFGAP1 ARHGEF5 ARMC7 ASF1B ATAD3B ATG4D ATP2A3 ATP8B2 AURKB AVP AZU1 B3GAT3 B3GNT9 B4GALT2 B4GALT3 B4GALT6 B4GAT1 BAK1 BCL2L12 BEND5 BHLHA15 BHLHE41 BIK BUB1 BUB1B C15orf62 C1QTNF12 C1R C1orf35 CABLES1 CACTIN CAMP CAPN15 CAPN8 CAV1 CBX7 CCDC137 CCDC163 CCDC78 CCDC85B CCNA2 CCNF CCR10 CCR7 CD19 CD27 CD320 CD38 CD70 CD79A CD79B CDC20 CDC25A CDC25C CDC42EP2 CDC6 CDCA3 CDCA5 CDCA8 CDH5 CDK1 CDKN2A CDKN2C CDT1 CEACAM6 CEACAM8 CEBPE CENPA CFAP410 CFAP65 CGN CHAC1 CHAD CHIT1 CHPF CHRNG CHST2 CHTF18 CIT CITED2 CITED4 CLEC6A CLMB CLPTM1L CLUH CNKSR1 CNOT12 CNTNAP3B COL17A1 COL9A3 CPNE5 CPSF4 CPTP CRISP3 CSKMT CSNK1E CTSG CTU2 CXCR3 DEFA1 DEFA3 DENND5B DERL3 DIPK1B DLL4 DMPK DNPH1 DOHH DOLPP1 DPEP1 DUS1L DUSP26 DYNC2I2 E2F1 E2F2 E2F8 ECM2 EEIG1 ELANE EPHB2 EPOP EPPK1 ESPL1 ESPN FAM171A1 FAM43A FAM50B FASTK FBLN7 FBXL8 FBXO10 FBXO46 FKBP11 FKBP2 FLYWCH1 FSCN1 FXYD7 GAPDHS GAS6 GFI1 GJC2 GLDC GMPPB GNG7 GPAA1 GPNMB GPRC5D GPT2 GRAP GRAPL GRWD1 GTSE1 H2AC25 H2AX H2BC11 H2BC13 H2BC17 H2BC26 H3C13 H3C14 H3C15 H3C3 H4C14 H4C2 HAGHL HASPIN HDAC7 HDHD3 HHIP HINT2 HIP1R HIRIP3 HJURP HMCES HPCAL4 HSD17B1 HSD17B8 HSPG2 HYI ID3 IFI27L1 IFNG IFNLR1 IGF1 IGFBP4 IGLL5 IGSF8 INCENP INO80B INTS5 IQGAP3 IRAK1 IRF2BP1 IRF4 IRX4 ISG20 ITGA3 ITM2C ITPR3 JAG2 JCHAIN JSRP1 KCNK5 KCNN3 KIF18B KIF21B KIF22 KIF2C KIFC1 KLHL14 KMT5C LAMA5 LAMC1 LARGE2 LAYN LDLRAD2 LGMN LIG1 LIME1 LMNB2 LMTK3 LOX LRATD2 LRWD1 LSR LTF LTK LYSMD1 LZTS2 MACROD1 MAGED1 MAMDC4 MANF MAP3K10 MBD3 MCM5 MCM7 MEGF6 MEIOSIN MEIS2 MGAT3 MIF MLH3 MOGS MPO MRPS18B MSANTD3-TMEFF1 MSTO1 MTSS2 MXRA8 MYBBP1A MYBL2 MYDGF MYO1D MZB1 MZT2B N4BP3 NAT14 NBL1 NCLN NES NEUROD1 NHLRC4 NLRP10 NMB NOG NOP53 NRTN NSUN5 NT5C1A NT5DC2 NUBP2 NUGGC NUSAP1 OGFOD2 OGFOD3 OR6C75 ORM1 ORM2 PACSIN1 PAGR1 PALD1 PARM1 PARS2 PDCD2L PDF PDIA4 PDIA5 PDXP PGLYRP1 PHGDH PHRF1 PIM2 PKD1 PKMYT1 PKN3 PKNOX2 PLK1 PLXNA1 PMEPA1 PNOC POLD2 POU2AF1 POU5F2 PPBP PPFIA3 PPIB PPOX PPP1R16A PPP1R16B PRC1 PRDX4 PRKD2 PROB1 PRR5 PRRT3 PRRT4 PRX PSAT1 PTGS2 PYCR1 PYCR3 PYGO2 QPCTL RAB43 RABAC1 RASD1 RECQL4 REPIN1 RGS17 RHBDD3 RNASE1 RNASE3 RPS6KB2 RPUSD1 RRBP1 S1PR1 S1PR4 SAC3D1 SACK1G SBF1 SCAMP5 SCRIB SCRN2 SDC1 SDF2L1 SEC11C SEL1L3 SEMA3G SEMA4G SEMA6C SFRP4 SH3BGRL2 SHMT2 SIRT4 SIX5 SLC10A1 SLC17A9 SLC1A4 SLC25A23 SLC25A4 SLC25A42 SLC2A5 SLC35F2 SLC38A5 SLC39A7 SLC52A2 SLC7A5 SOWAHD SOX12 SOX15 SPAG4 SPDYA SPINDOC SPOCK2 SPPL2B SPSB3 SRM SSTR3 ST6GALNAC4 STK11 SULT1A2 SUSD3 SUV39H1 TAF6L TAFA5 TAOK2 TAS1R3 TAS2R30 TCF19 TCF3 TCN1 TECPR1 TECR TEF TEX29 TFPT THAP7 THOP1 TIGD5 TIMM29 TIMM44 TJP3 TK1 TLK1 TMEM177 TMEM184B TMEM204 TMUB1 TNFRSF13B TNFRSF13C TNFRSF17 TNK1 TPD52 TPRA1 TPX2 TRAIP TRAM2 TRIM47 TRIP10 TRIP6 TROAP TRPA1 TSR3 TUBG2 TXNDC11 TXNDC5 TYMS UBALD1 UBE2C UBE2T UHRF1 UPP1 USP11 VPREB3 WDR49 WDR62 WFS1 WNT7A XBP1 ZBP1 ZBTB32 ZBTB45 ZCCHC3 ZNF174 ZNF212 ZNF215 ZNF282 ZNF296 ZNF395 ZNF48 ZNF512B ZNF518A ZNF526 ZNF574 ZNF579 ZNF628 ZNF646 ZNF747 ZNF775 ZNF837 ZNHIT2 ZSWIM3 ZWINT
Column: Table_1.xlsx-S3-DEGs-Unnamed_52

Genes (303): ABCA6 ABCC9 ABI3BP ACSM2A ACSM2B ADAM32 ADAMTS2 ADAMTS9 ADAMTSL3 ADGB ADGRL3 ALDH1A2 AMER2 ANGPTL1 ANKRD30B ANKRD30BL ANKUB1 APOL4 ARHGAP10 ARHGAP26 ARHGAP28 ARHGEF28 ARMC3 ASB12 ASPA ASPH ASPN ASTN2 ASXL3 ATF3 ATP10B B3GALT2 B4GALNT2 BDNF BEND6 BEST1 BIRC5 BIVM BRWD3 C1QTNF4 C1QTNF9B C1orf185 C4BPB C5orf58 C8orf34 CACNA1I CACNB2 CASR CC2D2A CCDC122 CCDC169 CCDC171 CCDC175 CCNB2 CD226 CD69 CENPM CFAP69 CHP2 CMTM2 CNTLN COL4A2 COL6A6 COL8A1 CPNE8 CXCR2 CYP46A1 CYSLTR2 DCDC2C DCHS2 DIO2 DIPK2B DISP3 DOCK5 DST DUSP1 DUSP19 DYNC2H1 E2F7 EFCAB3 EFCAB6 EFNA2 EGR1 EGR3 EPHA3 EPPIN ETNK1 FABP7 FAM131B FAM135B FAM181B FAM228B FAM241A FAM47E FAR1 FBLN1 FBXL13 FBXO15 FGF13 FGF23 FRK FSD1L FSIP2 GABRP GCNT7 GGH GGN GJA1 GK GNAI1 GNAT1 GPCPD1 GPR19 GPR22 GPR83 GREM1 GRHL2 GRIA1 GRIK1 GSG1 GUCY1A1 H3C2 H3C8 HBEGF HCAR3 HELZ2 HGD HHIPL1 HIPK4 HORMAD1 HSH2D HTN1 IFI6 IFNK IGFL4 IL31RA IL33 IL4I1 INSL6 INSYN2B INTU IQCF3 IQCM IRF7 ISG15 JAK2 JUP KCNE4 KCNJ13 KCNV1 KIAA0825 KIF1B KLHDC1 KRTAP9-6 LCN15 LCN2 LECT2 LGALS3BP LIPF LIPG LIPK LRRC14B LRRK2 LRRTM2 LY6E MAB21L4 MAP3K7CL MCF2 MCOLN3 MCTP1 MDH1B MGAM2 MIPOL1 MMP8 MORC1 MPP4 MUCL1 MYLK3 MYO6 MYT1L NABP1 NAMPT NAV3 NBEAL1 NFAT5 NFIL3 NHSL1 NMNAT3 NOPCHAP1 NTRK3 NXNL2 OGN OLIG2 OPHN1 OR10G3 OR10H1 OR10K1 OR14J1 OR1A1 OR1J1 OR2H2 OR2L2 OR2M3 OR2M4 OR2T10 OR2T12 OR4F17 OR4K2 OR52K1 OR56A1 OR5A1 OR5AS1 OR5H14 OR6B1 OR6Y1 OR7A17 OR8A1 OR8G1 OSM OTOF PAMR1 PCDHA4 PDZD9 PHACTR3 PIGN PLAAT2 PLG PLN PLOD2 PRDM5 PSTPIP2 PTP4A1 PTPN12 PTPRD PUS10 PZP RANBP17 RBM44 RD3L REDIC1 RGPD6 RGR RGS18 RGSL1 RP1 RPA4 RSPO2 SATL1 SBSPON SCML1 SCN1A SCN2A SEMA5B SEPTIN14 SEPTIN4 SERPINA10 SERPIND1 SGMS2 SLC30A10 SLC38A4 SLC7A4 SMIM24 SMIM32 SPATA6L SPP2 SPTLC3 ST6GAL2 STK3 SULT1B1 SUMO4 SYNC TAS2R43 TBC1D32 TBC1D8B TBCK TCF7L2 TECRL TEX35 TFPI TJP1 TMC1 TMEM182 TMEM212 TMEM232 TMEM37 TMEM45A TMPRSS11B TNC TNFSF15 TRAPPC3L TSHZ3 U2AF1 UPK3A USP18 VMP1 WDPCP WFDC12 XKR9 ZDHHC15 ZFC3H1 ZNF117 ZNF442 ZNF695
Column: Table_1.xlsx-S3-DEGs-Unnamed_54

Genes (603): ABCA6 ABTB2 ACKR1 ACSM2A ACSM2B ACSS1 ADAM19 ADAMTS13 ADAMTS2 ADGB ADGRL3 AHDC1 AIRIM AMDHD2 AMER2 AMIGO1 AMN ANGPT1 ANKRD16 ANKRD30B ANKRD30BL ANKUB1 ANO9 APBA2 APOBEC3H APOL4 AQP3 ARFGAP1 ARHGAP10 ARHGAP44 ARMC3 ARMC7 ASB12 ASF1B ASPA ASPH ASXL3 ATAD3B ATG4D ATP8B2 AURKB AVEN B3GALT2 B3GAT3 B3GNT9 B4GALT3 B4GAT1 BCL2L12 BCL9L BEST1 BHLHE41 BIK BIRC5 BIVM BUB1B C15orf62 C1QTNF12 C1QTNF4 C1QTNF9B C1orf167 C1orf185 C1orf35 C8orf34 CACNA1I CACNB2 CACTIN CAMP CAPN12 CAPN15 CAPN8 CARHSP1 CARMIL2 CASKIN2 CAV1 CC2D2A CCDC102A CCDC122 CCDC171 CCDC175 CCHCR1 CCNB2 CCNF CCR7 CD19 CD226 CD24 CD59 CD69 CD70 CD79A CD79B CDC20 CDC25A CDC25B CDC25C CDC6 CDCA7L CDCA8 CDK2 CDR2 CENPA CENPM CFAP65 CFAP69 CFAP73 CHAC1 CHP2 CHST2 CHTF18 CIT CITED2 CLEC6A CLPTM1L CLUH CMTM8 COL16A1 COL17A1 COL4A2 COL4A4 COL8A1 CPNE5 CPNE8 CPTP CRISP3 CSKMT CSNK1E CTU2 CXCR3 CYP46A1 CYSLTR2 D2HGDH DCDC2C DCHS2 DDX11 DEFA1 DEFA3 DEGS2 DENND5B DIPK2B DISP3 DMPK DNAAF2 DNPH1 DOCK5 DOHH DOK6 DOLPP1 DPEP1 DUS1L DUSP1 DUSP26 DUSP4 DYNC2H1 E2F1 E2F2 E2F7 E2F8 ECM2 EEIG1 EFCAB3 EFCAB6 EGR3 ELANE ELMO3 EPHA3 EPHB2 EPOP EPPIN ERVMER34-1 ESPL1 ETNK1 FABP7 FAM135B FAM171A1 FAM228B FAM241A FAM43A FAM50B FANCG FASTK FBLN1 FBLN7 FBXL13 FBXL6 FBXL8 FBXO15 FBXO31 FBXO46 FGF23 FKBP11 FKBP2 FLYWCH1 FN3KRP FSD1L FSIP2 GABRP GAPDHS GCNT7 GGH GGN GJC2 GJC3 GK GLDC GMPPB GNAI1 GNG7 GPAA1 GPNMB GPR22 GPR25 GPR52 GPR83 GPRC5D GPT2 GPX7 GRAP GRAPL GREM1 GRHL2 GRIA1 GRIK1 GRWD1 GSG1 GTPBP3 GTSE1 GUCY1A1 H2AC11 H2BC13 H2BC26 H3C13 H3C14 H3C15 H3C2 H3C3 H3C8 H4C1 H4C14 H4C9 HAGHL HASPIN HAUS5 HBEGF HCAR3 HDAC7 HGD HHIP HINT2 HIP1R HIPK4 HJURP HMCES HPCAL4 HSD17B1 HSH2D HSPG2 HYI IFI27 IFI6 IFNK IFNLR1 IGF1 IGFBP4 IGFL4 IL31RA IL33 INAVA INCENP INO80B INSL6 INSYN2B INTU IQCF3 IQCM IRAK1 IRF2BP1 IRF4 IRF7 IRS1 ISG15 JAG2 JSRP1 JUP KANK1 KCNA3 KCNJ13 KCNK5 KHK KIAA0825 KIF18B KIF21B KIF22 KLHDC1 KMT5C LAMC1 LAX1 LCN15 LCN2 LECT2 LIG1 LIPF LIPK LMNB2 LMTK3 LOX LPCAT4 LRIG1 LRRC14B LRRC45 LRRK2 LRRTM2 LRWD1 LSR LTF LTK LY6E LZTS2 MAB21L4 MAMDC4 MAP3K10 MAP3K7CL MAP3K9 MBD3 MBLAC1 MCM3 MCM5 MCM7 MCOLN3 MEGF6 MEGF8 MEIOSIN MFGE8 MIF MIPOL1 MLH3 MOB1B MOGS MOXD1 MPP4 MRPS18B MST1 MSTO1 MUCL1 MXRA8 MYBBP1A MYLK3 MYO6 MZT2A MZT2B NAMPT NBEAL1 NCLN NECAB3 NEK2 NEUROD1 NFAT5 NFIL3 NLGN2 NLRP10 NMB NMNAT3 NOG NOP53 NOP56 NSUN5 NT5C1A NTRK3 NUBP2 NUGGC NXNL2 OCIAD2 OGFOD2 OGFOD3 OPHN1 OR10G3 OR10K1 OR14J1 OR2G6 OR2H2 OR2T10 OR2T12 OR4F17 OR52K1 OR5A1 OR5AS1 OR6B1 OR7A17 OR8A1 OR8G1 ORMDL3 OSM P2RX5 PAGR1 PALD1 PAMR1 PARM1 PASK PDCD1 PDCD2L PDF PDIA4 PDIA5 PDXP PDZD9 PEBP1 PERP PGLYRP1 PHGDH PHRF1 PIF1 PIK3IP1 PKD1 PKN3 PKNOX2 PLAAT2 PLG PLN PLOD2 PLPP5 PLXNA1 PMEPA1 POLD2 POLRMT PPFIA3 PPIB PPOX PPP1R16B PRC1 PRDM5 PRDX4 PRMT7 PROB1 PRR5 PRRT3 PRX PSAT1 PTGS2 PTP4A1 PTPN12 PTPRD PUS10 PYCR1 PYGO2 RAB33A RAB43 RABEP2 RAD51 RAD9A RANBP17 RCCD1 RD3L REDIC1 REPIN1 RGPD6 RGR RGS17 RGSL1 RHBDD3 RHPN1 RNF157 RP1 RPA4 RPS6KB2 RPUSD1 RSPO2 RTEL1 RTKN S1PR1 S1PR4 SAC3D1 SACK1G SALL2 SATL1 SBF1 SBSPON SCAMP5 SCN1A SCN2A SDF2L1 SDR39U1 SEC11C SEMA3G SEMA4G SEMA5B SEPTIN14 SEPTIN4 SERPIND1 SH3BGRL2 SHMT2 SIX5 SLC1A4 SLC25A4 SLC30A10 SLC35F2 SLC38A5 SLC41A1 SLC7A4 SMIM24 SMIM32 SOWAHD SOX12 SOX15 SPAG4 SPINDOC SPP2 SPTBN5 SRM SRPRB SSTR3 ST6GALNAC4 STK11 STMN1 SULT1A2 SULT1B1 SUMO4 SUV39H1 SYNC TAF1C TAOK2 TAS1R3 TAS2R43 TBC1D32 TBC1D8B TCAP TCF19 TCF3 TCF7L2 TECR TEF TEX29 TIGD5 TIMELESS TIMM29 TIMM44 TJP1 TJP3 TMC1 TMC6 TMEM156 TMEM182 TMEM204 TMEM212 TMEM37 TMPRSS11B TMUB1 TNFRSF13B TNFRSF25 TOP6BL TPD52 TPX2 TRAM2 TRIB2 TRIM47 TROAP TSHZ3 TSR3 TSTD1 TUT1 TXNDC11 TYMS U2AF1 UBALD1 UBASH3A UBE2C ULK3 UNKL UPK3A UPP1 USP11 USP18 VAMP1 VEGFB VMP1 WDPCP WDR49 WDR54 WDR62 WFDC12 WNT10B WNT7A XBP1 XCR1 XKR9 ZCCHC18 ZDHHC15 ZFC3H1 ZFPM1 ZNF117 ZNF212 ZNF282 ZNF442 ZNF512B ZNF518A ZNF526 ZNF574 ZNF579 ZNF628 ZNF646 ZNF695 ZNF747 ZNF775 ZNF837 ZNHIT2
Column: Table_1.xlsx-S3-DEGs-Unnamed_56

Genes (303): A2M ABCB9 ABCC9 ABHD1 ABI3BP ADAM32 ADAMTS9 ADAMTSL3 ADM2 AEBP1 AGRN ALDH1A2 ALDH1L2 ALKBH4 ANGPTL1 APBB1 ARHGAP26 ARHGAP28 ARHGEF28 ARHGEF5 ASPN ASTN2 ATF3 ATP10B ATP2A3 AVP AZU1 B4GALNT2 B4GALT2 B4GALT6 BAK1 BDNF BEND5 BEND6 BHLHA15 BRWD3 BUB1 C1R C4BPB C5orf58 CABLES1 CASP5 CASR CBX7 CCDC137 CCDC163 CCDC169 CCDC78 CCDC85B CCNA2 CCR10 CD27 CD320 CD38 CDC42EP2 CDCA3 CDCA5 CDH5 CDK1 CDKN2A CDKN2C CDT1 CEACAM6 CEACAM8 CEBPE CFAP410 CGN CHAD CHIT1 CHPF CHRNG CITED4 CLMB CMTM2 CNKSR1 CNOT12 CNTLN CNTNAP3B COL6A6 COL9A3 CPSF4 CTSG CXCR2 DERL3 DIO2 DIPK1B DLL4 DST DUSP19 DYNC2I2 EFNA2 EGR1 EPPK1 ESPN FAM131B FAM181B FAM47E FAR1 FBXO10 FGD4 FGF13 FRK FSCN1 FXYD7 GAS6 GFI1 GJA1 GNAT1 GPCPD1 GPR19 H2AC25 H2AX H2BC11 H2BC17 H4C2 HDHD3 HELZ2 HHIPL1 HIRIP3 HORMAD1 HSD17B8 HTN1 ID3 IFI27L1 IFNG IGLL5 IGSF8 IL4I1 INTS5 IQGAP3 IRX4 ISG20 ITGA3 ITM2C ITPR3 JAK2 JCHAIN KCNE4 KCNN3 KCNV1 KIF1B KIF2C KIFC1 KLHL14 KRTAP9-6 LAMA5 LARGE2 LAYN LDLRAD2 LGALS3BP LGMN LIME1 LIPG LRATD2 LYSMD1 MACROD1 MAGED1 MANF MCF2 MCTP1 MDH1B MEIS2 MGAM2 MGAT3 MMP8 MORC1 MPO MSANTD3-TMEFF1 MTSS2 MYBL2 MYDGF MYO1D MYT1L MZB1 N4BP3 NABP1 NAT14 NAV3 NBL1 NES NHLRC4 NHSL1 NOPCHAP1 NRTN NT5DC2 NUSAP1 OGN OLIG2 OR10H1 OR1A1 OR1J1 OR2L2 OR2M3 OR2M4 OR4K2 OR56A1 OR5H14 OR6C75 OR6Y1 ORM1 ORM2 OTOF PACSIN1 PARS2 PCDHA4 PHACTR3 PIGN PIM2 PKMYT1 PLK1 PNOC POU2AF1 POU5F2 PPBP PPP1R16A PRKD2 PRRT4 PSTPIP2 PYCR3 PZP QPCTL RABAC1 RASD1 RBM44 RECQL4 RGS18 RNASE1 RNASE3 RRBP1 SCML1 SCRIB SCRN2 SDC1 SEL1L3 SEMA6C SERPINA10 SFRP4 SGMS2 SIRT4 SLC10A1 SLC17A9 SLC25A23 SLC25A42 SLC2A5 SLC38A4 SLC39A7 SLC52A2 SLC7A5 SPATA6L SPDYA SPOCK2 SPPL2B SPSB3 SPTLC3 ST6GAL2 STK3 SUSD3 TAF6L TAFA5 TAS2R30 TBCK TCN1 TECPR1 TECRL TEX35 TFPI TFPT THAP7 THOP1 TK1 TLK1 TMEM177 TMEM184B TMEM232 TMEM45A TNC TNFRSF13C TNFRSF17 TNFSF15 TNK1 TPRA1 TRAIP TRAPPC3L TRIP10 TRIP6 TRPA1 TUBG2 TXNDC5 UBE2T UHRF1 VPREB3 WFS1 ZBP1 ZBTB32 ZBTB45 ZCCHC3 ZNF174 ZNF215 ZNF296 ZNF395 ZNF48 ZSWIM3 ZWINT
Column: Table_1.xlsx-S3-DEGs-Unnamed_58

Paper: PMC10912564 (part 5 of 10)
